Gene lists read by software from the paper's tables and supplementary files (Rummagene). Names were converted to human gene symbols, whatever the organism studied; row order is not kept.

Genes (5): GCA, GGCT, GLS, ITGA2B, MPG
Column: 1471-2350-11-34.nxml--Wild_type
Caption: Only **2**  Epidermal growth factor receptor and K-ras mutationsAAGCAGGCAGGTGGCGTAGACTGT

Paper: PMC2848222
